Gene lists read by software from the paper's tables and supplementary files (Rummagene). Names were converted to human gene symbols, whatever the organism studied; row order is not kept.

Genes (25): ADGRF5 C5orf58 CD22 CHCHD2 CHRNA9 COL8A1 COLEC11 DOCK2 ETNPPL EVX1 FOSB GBP2 GSDMA KCNK7 NNAT NXPH1 PCK1 PRG2 RXFP4 SLC34A2 TBX2 TLX2 ZNF248 ZNF257 ZXDA
Column: 12864_2023_9285_MOESM4_ESM.docx-0-Symbol; 12864_2023_9285_MOESM4_ESM.docx-0-Ensembl_gene
Caption: transcripts in the iPSC and NSC groups are shown in Supplementary Tables S3 and **S4**  Additional file 4: Supplementary Table S4. List of 30 the most dysregulated mRNAs in K-NSC lines compared to AF-NSC lines

Genes (24): BEST2 CHCHD2 COLEC11 DOCK2 FLG GAPDH GSDMA GSTM5 GSTT1 KCNK7 LIN28A NANOG PAX6 PCK1 PNMA6A POU5F1 PRG2 RGPD2 RXFP4 SLC34A2 SOX2 ZNF248 ZNF257 ZXDA
Column: 12864_2023_9285_MOESM2_ESM.docx-0-Gene
Caption: by Sanger sequencing. The sequences of the primers used are shown in Supplementary Table **S2**  Additional file 2: Supplementary Table S2. Primers used i real time quantitative PCR and sanger sequencing

Genes (26): A2M ALG10B ANKRD1 BEST2 CASTOR2 CCDC169 CHCHD2 DDX43 FLG GOLGA6L10 GOLGA6L19 GSTM5 GSTT1 GSTT2 HLA-DQB1 INPP5F LRRC61 NNAT OOEP PCDH19 PRG2 RGPD2 ZNF248 ZNF662 ZNF729 ZXDA
Column: 12864_2023_9285_MOESM3_ESM.docx-0-Symbol
Caption: most dysregulated transcripts in the iPSC and NSC groups are shown in Supplementary Tables **S3**  Additional file 3: Supplementary Table S3. List of 30 the most dysregulated mRNAs in K-iPSC lines compared to AF-iPSC lines

Genes (22): A2M ALG10B ANKRD1 BEST2 CCDC169-SOHLH2 CHCHD2 DDX43 FLG GSTM5 GSTT2 HLA-DQB1 INPP5F LRRC61 NNAT OOEP PCDH19 PRG2 RGPD2 ZNF248 ZNF662 ZNF729 ZXDA
Column: 12864_2023_9285_MOESM3_ESM.docx-0-Ensembl_gene; 12864_2023_9285_MOESM3_ESM.docx-0-Ensembl_gene_1

Paper: PMC10116706
